Paper: PMC11909032
Source: Rummagene, which extracts columns of genes from supplementary tables. Genes are given as human symbols even where the study used another organism, and not in the table's order.

Column: 12311_2025_Article_1815.nxml-Table_1-Unnamed_0; 12311_2025_Article_1815.nxml-Table_2-Unnamed_0
Genes (6): ATN1, ATXN1, ATXN3, ATXN7, CACNA1A, TBP
